Gene lists read by software from the paper's tables and supplementary files (Rummagene). Names were converted to human gene symbols, whatever the organism studied; row order is not kept.

Genes (6): ACACA DHFR FASN GAPDH GCK SI
Column: VMS3-10-e1470-s001.docx-0-Gene_name

Paper: PMC11196381
